Paper: PMC9586864
Source: Rummagene, which extracts columns of genes from supplementary tables. Genes are given as human symbols even where the study used another organism, and not in the table's order.

Column: 41390_2021_Article_1899.nxml--Genes
Caption: were filtered for variants within 11 genes described in central and peripheral chemoreception (Table **1a and b**)  Genes encoding for proteins involved in (a) peripheral respiratory chemoreception of the carotid body (CB) and in (b) central respiratory chemoreception. Variants in these genes may restrict the chemoreception in the CB, retrotrapezoid nucleus (RTB) or locus coeruleus (LC), but may also alter the function of other organs(a) Peripheral respiratory chemoreceptionKCNK9KCNK3OR51E2KCNMA1NDUFS2(b) Central respiratory chemoreceptionKCNK5GPR4KCNJ16PHOX2BATOH1MECP2
Genes (11): ATOH1 GPR4 KCNJ16 KCNK3 KCNK5 KCNK9 KCNMA1 MECP2 NDUFS2 OR51E2 PHOX2B
